Paper: PMC13058776
Gene lists read by software from the paper's tables and supplementary files (Rummagene). Names were converted to human gene symbols, whatever the organism studied; row order is not kept.

Column: ADHM-15-0-s002.xlsx-MaxIntens-Cat1-2a
Genes (57): ADAM10, BSG, CD44, CD47, CD59, CD63, CD74, CD81, CD82, CD9, GNA11, GNA13, GNA14, GNA15, GNAI1, GNAI2, GNAI3, GNAO1, GNAQ, GNAS, GPC1, GPC2, HFE, HLA-B, HLA-C, HLA-DMB, HLA-DPA1, HLA-DPB1, HLA-DQA1, HLA-DQB1, HLA-DRA, HLA-DRB1, HLA-DRB3, HLA-DRB4, HLA-E, ITGA1, ITGA2, ITGA2B, ITGA3, ITGA4, ITGA5, ITGA6, ITGAV, ITGB1, ITGB2, ITGB3, ITGB5, ITGB6, ITGB8, LAMP1, LAMP2, NT5E, SDC1, SDC3, SDC4, TFRC, TSPAN6

Column: ADHM-15-0-s002.xlsx-MaxIntens-Cat2b
Genes (50): ACTA1, ACTB, ACTG2, ANXA1, ANXA11, ANXA2, ANXA3, ANXA4, ANXA5, ANXA6, ANXA7, CAV1, CAV2, CHMP1A, CHMP1B, CHMP2A, CHMP2B, CHMP3, CHMP4A, CHMP4B, CHMP5, CHMP6, FLOT1, FLOT2, GAPDH, MVB12A, MVB12B, PDCD6IP, SDCBP, SDCBP2, TSG101, TUBA4A, TUBB, TUBB1, TUBB2A, TUBB2B, TUBB3, TUBB4B, TUBB6, TUBB8, TUBG1, VPS25, VPS28, VPS36, VPS37A, VPS37B, VPS37C, VPS4A, VPS4B, VTA1

Column: ADHM-15-0-s002.xlsx-MaxIntens-Cat3
Genes (189): ACE, ACO1, ACTG1, ACTR3, ADK, AGL, AGO2, ALB, ALDH1A1, ALDOA, APOA1, APOA2, APOA4, APOB, APOC1, APOC2, APOC3, APOC4, APOD, APOE, APOF, APOH, APOL1, APOM, APP, B4GAT1, BZW1, CALR, CLSTN1, CLTC, CLU, CNDP2, CORO1C, CTSD, EEF1A1, EEF1G, EEF2, ENO1, ERP44, EXT1, EXT2, FAT4, FAU, FLNB, GCLC, GPD1, GPI, GSN, HMGCS1, HPD, HSP90AA1, HSP90AB1, HSPA13, HSPA8, IDH1, IGBP1, IGLL1, IGLL5, IGSF10, IGSF3, IGSF8, IGSF9, ISLR, JCHAIN, LDHA, LGALS3BP, LOC102723407, LPA, MAT1A, MET, MSMB, MTHFD1, MYH9, NPM1, PCSK9, PEPD, PFKL, PGM1, PKM, PLEC, PPP2R1A, PSAP, PSMC4, PYGL, RACK1, RPL10, RPL10A, RPL11, RPL12, RPL13, RPL13A, RPL14, RPL15, RPL17, RPL18, RPL18A, RPL19, RPL21, RPL22, RPL23, RPL23A, RPL24, RPL26, RPL26L1, RPL27, RPL27A, RPL28, RPL29, RPL3, RPL30, RPL31, RPL32, RPL34, RPL35A, RPL36, RPL36AL, RPL37A, RPL38, RPL4, RPL5, RPL6, RPL7, RPL7A, RPL8, RPL9, RPLP0, RPLP1, RPLP2, RPS10, RPS11, RPS12, RPS13, RPS14, RPS15, RPS15A, RPS16, RPS17, RPS18, RPS19, RPS2, RPS20, RPS21, RPS23, RPS24, RPS25, RPS26, RPS27, RPS27A, RPS27L, RPS28, RPS29, RPS3, RPS3A, RPS4X, RPS5, RPS6, RPS7, RPS8, RPS9, RRM1, SERPINE1, SERPINH1, SF3A1, SF3A2, SF3A3, SF3B1, SF3B2, SF3B3, SF3B4, SF3B5, SNRPA1, SNRPD1, SNRPD2, SNRPD3, SNRPE, SNRPF, SPTAN1, SPTBN1, TKT, TLN1, TUBA1C, UGP2, VCP, VIM, VSIG10, VSIG10L, VSIG4, VSIG8, XPNPEP1

Column: ADHM-15-0-s002.xlsx-MaxIntens-Cat4
Genes (521): AARS2, AASS, ABCB6, ABCB7, ABHD10, ABHD11, ACAA1, ACAA2, ACACA, ACAD9, ACADM, ACADSB, ACADVL, ACAT1, ACLY, ACO2, ACOT13, ACOT7, ACOT9, ACP6, ACSL1, ACTN1, ACTN4, AFG3L2, AGK, AHCYL1, AIFM1, AIFM2, AK2, AK3, AK4, AKAP1, AKAP10, AKR1B10, AKR7A2, ALDH18A1, ALDH1B1, ALDH2, ALDH3A2, ALDH4A1, ALDH6A1, ALDH7A1, ALDH9A1, APEX1, APOO, ARF5, ARF6, ARL2, ARMC10, ATAD3A, ATG13, ATG16L1, ATG2A, ATG2B, ATG5, ATG9A, ATP5F1A, ATP5F1B, ATP5F1C, ATP5F1D, ATP5IF1, ATP5ME, ATP5MF, ATP5MG, ATP5MK, ATP5PB, ATP5PD, ATP5PF, ATP5PO, ATPAF2, AURKAIP1, BAX, BCAT2, BCKDHA, BCKDHB, BCL2L1, BCL2L13, BID, BLOC1S1, BNIP3, BNIP3L, BPHL, C1QBP, C8orf82, CANX, CASP3, CASP8, CAT, CBR3, CBR4, CHCHD3, CHCHD4, CHPT1, CISD1, CKMT1A, CLPB, CLPP, CLPX, COA3, COA6, COASY, COMT, COQ5, COQ8A, COX17, COX20, COX4I1, COX5A, COX5B, COX6B1, COX6C, COX7A2, COXFA4, CPOX, CPT1B, CPT2, CRAT, CRYZ, CS, CYB5B, CYB5R3, CYC1, CYCS, CYP27A1, DAP3, DARS2, DBI, DCXR, DECR1, DGLUCY, DHRS4, DHX30, DIABLO, DLAT, DLD, DLST, DMPK, DNAJA3, DNAJC19, DNM1L, DTYMK, DUT, ECH1, ECHDC1, ECHS1, ECI1, ECI2, ELAC2, ERAL1, ETFA, ETFB, ETHE1, FAHD1, FAHD2A, FASN, FDPS, FDX1, FDXR, FH, FHIT, FKBP10, FKBP8, FLAD1, FTH1, FXN, GARS1, GATC, GCDH, GCSH, GFM1, GFM2, GHITM, GLOD4, GLRX5, GLS, GLUD1, GOLGA2, GOLPH3, GOT2, GPD2, GPX1, GPX4, GRHPR, GRPEL1, GRSF1, GSR, GSTK1, GSTZ1, GTPBP6, GUK1, H1-0, H1-10, H1-2, H1-4, H1-5, H2AC21, H2BC26, H3-7, H3Y2, H4C1, HADH, HADHA, HADHB, HAGH, HARS2, HCCS, HDHD5, HEBP1, HIBADH, HIBCH, HINT1, HINT2, HINT3, HMGCL, HPDL, HSD17B10, HSD17B4, HSPA5, HSPA9, HSPD1, HSPE1, HTATIP2, HTRA2, IARS2, IDE, IDH2, IDH3A, IDH3B, IDH3G, IDI1, IMMT, ISCU, IVD, KARS1, KRT18, KYAT3, L2HGDH, LACTB, LACTB2, LAP3, LARS2, LDHB, LETM1, LIG3, LMNA, LMNB1, LONP1, LRPPRC, LYPLA1, LYPLAL1, LYRM7, MACROD1, MACROH2A1, MAIP1, MARCHF5, MAVS, MCCC1, MCCC2, MCRIP2, MDH2, ME2, MECR, METTL5, MFN2, MGME1, MGST1, MIX23, MMAB, MMUT, MPST, MRPL1, MRPL12, MRPL13, MRPL17, MRPL18, MRPL19, MRPL22, MRPL23, MRPL24, MRPL27, MRPL28, MRPL38, MRPL39, MRPL4, MRPL40, MRPL41, MRPL43, MRPL44, MRPL46, MRPL48, MRPL49, MRPL50, MRPL51, MRPL53, MRPL54, MRPS10, MRPS15, MRPS16, MRPS18B, MRPS2, MRPS22, MRPS23, MRPS24, MRPS25, MRPS26, MRPS27, MRPS28, MRPS30, MRPS31, MRPS34, MRPS6, MRPS7, MRPS9, MSRA, MT-ATP6, MT-CO2, MT-ND2, MT-ND4, MTCH2, MTHFD1L, MTHFS, MTIF2, MTX1, MTX2, NADK2, NAXD, NAXE, NDUFA10, NDUFA13, NDUFA2, NDUFA5, NDUFA7, NDUFA8, NDUFAB1, NDUFAF2, NDUFAF3, NDUFAF4, NDUFB10, NDUFB11, NDUFB3, NDUFB4, NDUFB5, NDUFB7, NDUFB8, NDUFB9, NDUFC1, NDUFC2, NDUFS1, NDUFS2, NDUFS3, NDUFS5, NDUFS7, NDUFS8, NDUFV1, NDUFV2, NFS1, NFU1, NIF3L1, NIPSNAP1, NIPSNAP2, NIPSNAP3A, NIT1, NIT2, NLN, NME3, NRDC, NSUN2, NSUN4, NUBPL, NUDT19, NUDT2, NUDT5, NUDT9, OAT, OCIAD1, OCIAD2, OGDH, OPA1, OSBPL1A, OXCT1, OXR1, OXSM, PAICS, PARK7, PC, PCBD2, PCK2, PDE12, PDF, PDHA1, PDHB, PDHX, PDP1, PDPR, PGAM5, PHB1, PHB2, PITRM1, PLPBP, PLSCR3, PMPCA, PMPCB, PNPLA8, PNPO, PNPT1, POLDIP2, POLQ, POLRMT, PPA2, PPIF, PRDX2, PRDX3, PRDX4, PRDX5, PRDX6, PRELID3B, PREPL, PRKACA, PRXL2A, PTCD1, PTCD3, PTGES2, PTRH2, PUS1, PYCR1, PYCR2, QDPR, QTRT1, RAB24, RDH14, REXO2, RHOT1, RHOT2, RIDA, RMDN1, RMDN3, RMND1, RPIA, RPUSD3, SAMM50, SARS2, SCO1, SCP2, SDHA, SDHB, SFXN1, SHMT2, SLBP, SLC25A10, SLC25A11, SLC25A12, SLC25A24, SLC25A3, SLC25A31, SLC25A33, SLC25A5, SLC25A6, SLIRP, SNAP29, SND1, SOD1, SOD2, SPG7, SPR, SPRYD4, SQOR, SSBP1, STOM, STOML2, SUCLA2, SUCLG1, SUCLG2, SUOX, SUPV3L1, SYNJ2BP, TACO1, TARS2, TFAM, THG1L, THNSL1, TIMM10, TIMM13, TIMM44, TIMM50, TIMM8A, TIMM9, TK2, TMEM205, TOMM20, TOMM22, TOMM34, TOMM40, TOMM70, TRAP1, TRMT1, TRMT10C, TRMT5, TRNT1, TSFM, TSPO, TST, TUFM, TWNK, TXNRD1, TXNRD2, UQCC2, UQCC3, UQCR10, UQCRB, UQCRC1, UQCRC2, UQCRFS1, UQCRH, VDAC1, VDAC2, VDAC3, VPS13D, XPNPEP3, YARS2, YME1L1, YRDC

Column: ADHM-15-0-s002.xlsx-MaxIntens-Cat5
Genes (99): ADAMTS3, ADIPOQ, AHSG, BMP1, C1QA, C1QB, C1QC, C1QTNF1, C1QTNF3, C1QTNF5, C1R, C1RL, C1S, C2, C3, C4A, C4B, C5, C6, C7, C8A, C8B, C8G, C9, CCBE1, CD36, CD55, CD5L, CD93, CERT1, CFB, CFD, CFH, CFI, COL10A1, COL11A1, COL12A1, COL15A1, COL18A1, COL1A1, COL1A2, COL2A1, COL3A1, COL4A1, COL4A2, COL4A4, COL4A6, COL5A1, COL5A2, COL5A3, COL6A1, COL6A2, COL6A3, COL9A1, COLGALT1, CR1, CTHRC1, CXCL8, FAM3C, FCN1, FCN2, FCN3, FGA, FGB, FGG, FN1, IL11, IL16, IL18, IL24, IL36G, IL37, IL7, ILF2, ILF3, MASP1, MFGE8, MMP1, MMP13, MMP2, MMP8, MMP9, P4HA1, P4HA2, PCOLCE, PCOLCE2, PDGFA, PDGFB, PDGFC, PDGFD, PLOD1, PLOD2, PLOD3, PLPP3, SAAL1, TGFB1, TGFB2, TGFBI, VEGFA

Column: ADHM-15-0-s002.xlsx-Proteins_MISEV-Unnamed_0
Genes (81): ADAM10, BSG, CAV1, CAV2, CD47, CD59, CD63, CD74, CD81, CD82, CD9, CHMP1A, CHMP1B, CHMP2A, CHMP2B, CHMP3, CHMP4A, CHMP4B, CHMP5, CHMP6, FLOT1, FLOT2, GNA11, GNA13, GNA14, GNA15, GNAI1, GNAI2, GNAI3, GPC1, GPC2, HFE, HLA-B, HLA-C, HLA-DMB, HLA-DPA1, HLA-DPB1, HLA-DQA1, HLA-DQB1, HLA-DRA, HLA-DRB1, HLA-DRB3, HLA-DRB4, HLA-E, ITGA1, ITGA2, ITGA2B, ITGA3, ITGA4, ITGA5, ITGA6, ITGAV, ITGB1, ITGB2, ITGB3, ITGB5, ITGB6, ITGB8, LAMP1, LAMP2, MVB12A, MVB12B, NT5E, PDCD6IP, SDC1, SDC3, SDC4, SDCBP, SDCBP2, TFRC, TSG101, TSPAN6, VPS25, VPS28, VPS36, VPS37A, VPS37B, VPS37C, VPS4A, VPS4B, VTA1
